Source: Rummagene, which extracts columns of genes from supplementary tables. Genes are given as human symbols even where the study used another organism, and not in the table's order.

Genes (5): C2, C3, C4A, C5, C6
Column: 1471-2229-14-49.nxml--Cycle
Caption: in the BS11-derived population, whereas only three were identified for the BS31-derived population (Table **4**)  Significant SNPs associated direction of selection (HM or LM)C3C2C4C5C6

Paper: PMC3946590
